Paper: PMC12123252
Gene lists read by software from the paper's tables and supplementary files (Rummagene). Names were converted to human gene symbols, whatever the organism studied; row order is not kept.

Column: ART-77-705.nxml-Table_1-Differentially_expressed_gene
Genes (9): AQP7 DDX21 CASP7 PLEKHA4 TEAD4 THY1 IFIT3 PLSCR1 CILP

Column: ART-77-705-s006.xlsx-deg-sig_mupirocinvsbaseline_tab-Unnamed_1
Genes (53): ACACB HELZ2 FGL2 IFIT3 CCL21 CCL19 CMPK2 IFI44 GARNL3 ECEL1 CILP CD300E ECT2 ETV1 ACKR3 ATP1A2 FOXS1 APOBEC3A SHFL IFI35 FPR1 ATF3 GRB14 HAPLN3 BUB1 FCGR1A HIVEP3 AQP7 CCR3 EPSTI1 ALOX15 APOL6 CCL8 ICAM1 ECHDC2 DDX21 H3-3B CASP7 APOL1 CXCL10 FCN1 GBP1 DTX3L ADIPOQ CSRNP1 HK3 ALDH1L1 CTSF CLSTN2 COL11A1 ADAMTS14 GYG2 CCL2

Column: ART-77-705-s006.xlsx-deg-sig_mupirocinvsbaseline_tab-Unnamed_6
Genes (66): MVP LAP3 MGP NCAPH RASL11B MCMBP RNF19B PDIA4 RELL1 MT1A RSAD2 NPY5R RHPN2 MMP12 MEFV PIM1 PFKP PNPT1 PPP1R9A LRRC59 IL18BP LMNB1 LAMP3 NAV3 ISG15 PARP9 LY6E LPL PLSCR1 PTGDS JUNB IL4I1 MAD2L1 MT1M LILRB2 NNMT MT2A PLIN1 NPY1R PDIA3 LILRA5 RAD51AP1 PNPLA7 OAS3 OLIG1 PRX MT1G PRSS35 MYOC MYD88 PLEKHA4 RAN PLK4 PLIN5 MX2 OAS2 PML RGS1 S100A3 NDC80 LILRB3 ISYNA1 KLF15 ASPNAT PLEKHH1 PTCH2

Column: ART-77-705-s006.xlsx-deg-sig_mupirocinvsbaseline_tab-Unnamed_11
Genes (31): THY1 TAP2 TRARG1 SCD UGCG TNFAIP6 SLC12A2 TEAD4 SOCS3 SOCS1 SOX12 TICAM1 THRSP TUBA1B TAGLN2 STAT1 SAMHD1 SELE ZFP36 VWCE SLC25A28 VCAN TYMP SLC25A42 ZFP36L2 WARS1 SECTM1 SCO2 SMIM12 SGMS2 SPAG17
